Gene lists read by software from the paper's tables and supplementary files (Rummagene). Names were converted to human gene symbols, whatever the organism studied; row order is not kept.

Genes (38): BRIX1 CCNA2 CENPA CHEK2 CKS1B DBF4 DHFR ESPL1 FBXO5 FGF2 HOMER1 KIF4A MAD2L1 MAK16 MCM2 MCM5 MCM6 MELK MIS18A MTHFD2 NASP NCAPG NDUFAF4 NOL11 NUDT1 NUDT15 PAK1IP1 PBK PDSS1 PFAS PRC1 PYCR2 RFC3 RUVBL1 SKP2 SMC2 SRA1 TPX2
Column: mmc1.pdf-23-Gene

Paper: PMC12768877
